Paper: PMC3890993
Gene lists read by software from the paper's tables and supplementary files (Rummagene). Names were converted to human gene symbols, whatever the organism studied; row order is not kept.

Column: AN20758251-19-083.pdf-8-Unnamed_0
Genes (30): ACD ASNS ATN1 AUH DDIT3 DLK2 FBXO15 FOXRED2 GPX2 HPS1 KCNE4 KRT81 MED24 METTL21A MTHFD2 NUPR1 PCDH7 PER3 PHLDA2 PLEC PPRC1 PRRT2 RDH10 RNASE4 TMEM158 TMEM214 TXNIP ZNF750 ZNF773 ZYX

Column: AN20758251-19-083.pdf-9-Unnamed_0
Genes (32): ARL3 ASNS BACE2 CTSK DDIT3 FABP6 FAHD1 FOXRED2 GPX2 HCFC1 KRT81 KY LRRC14 MUC1 N4BP2L2 NCOR2 NT5E NUPR1 OPA3 PARP12 PDPK1 PIGW PLEC PRRT2 PSPH RNASE4 SLC29A3 SLC35C1 TUBB2A TXNIP ULBP1 ZC3HAV1
